Paper: PMC11121328
Gene lists read by software from the paper's tables and supplementary files (Rummagene). Names were converted to human gene symbols, whatever the organism studied; row order is not kept.

Column: ijms-25-05289.nxml-Table_2-Protein
Genes (28): POGLUT1, SGCB, POPDC1, LAMA2, DAG1, CAV3, LMNA, POMT2, TTN, FKRP, CAPN3, TCAP, SGCA, ANO5, POMGNT2, SGCD, TRAPPC11, FKTN, GMPPB, SGCG, DNAJB6, TRIM32, HNRNPDL, MYOT, PLEC, DYSF, POMT1, DES
